Paper: PMC11759008
Source: Rummagene, which extracts columns of genes from supplementary tables. Genes are given as human symbols even where the study used another organism, and not in the table's order.

Column: NRR-20-2420.nxml-Additional_Table_2-Gene
Genes (20): AKAP9, CCP110, CDK5RAP2, CENPE, CEP135, CEP152, CEP170, CEP192, CEP290, CEP350, CEP63, CNKSR2, CNTROB, DYNC1H1, DYNC2H1, GAPDH, MKI67, ODF2, PCNT, POC5
